Paper: PMC8377381
Gene lists read by software from the paper's tables and supplementary files (Rummagene). Names were converted to human gene symbols, whatever the organism studied; row order is not kept.

Column: Data_Sheet_1.xlsx-TableS2-Table_S2_PCR_primers_sequence_for_qPCR
Caption: the Shanghai Tongji Hospital. The clinicopathological characteristics of the study subjects are summarized in **Supplementary Table 1**  Click here for additional data file
Genes (7): ALKBH5 GSTA5 METTL3 MGST3 NELL2 SLC24A3 ZNF587B
